Source: Rummagene, which extracts columns of genes from supplementary tables. Genes are given as human symbols even where the study used another organism, and not in the table's order.

Genes (8): SLCO1A2, SLCO2A1, SLCO4C1, SLCO1B1, SLCO4A1, SLCO1C1, SLCO3A1, SLCO2B1
Column: vdac166_suppl_supplementary_material.docx-0-OATP_Isoform
Caption: Indeed, levels of OATPs are increased in multiple malignancies tissues, and are summarized in **Supplementary Table S1**  Click here for additional data file

Genes (7): PDGFRB, GFAP, SLCO4A1, SLCO1C1, AIF1, SLCO1A2, SLCO2B1
Column: vdac166_suppl_supplementary_material.docx-6-Marker_of_Interest; vdac166_suppl_supplementary_material.docx-7-Marker_of_Interest
Caption: Indeed, levels of OATPs are increased in multiple malignancies tissues, and are summarized in **Supplementary Table S1**  Click here for additional data file

Paper: PMC9653174
